Gene lists read by software from the paper's tables and supplementary files (Rummagene). Names were converted to human gene symbols, whatever the organism studied; row order is not kept.

Genes (5): LYST, IL4, GAPDH, IL5, PRF1
Column: v319.xml-Table_1-Human_target_gene

Paper: PMC11105984
